Paper: PMC4471955
Source: Rummagene, which extracts columns of genes from supplementary tables. Genes are given as human symbols even where the study used another organism, and not in the table's order.

Column: v1.xml-Table_1-GeneSymbol; v1.xml-Table_6-GeneSymbol
Genes (5): PER3, RELN, AVP, ABCD2, APLP2
